Paper: PMC5755174
Source: Rummagene, which extracts columns of genes from supplementary tables. Genes are given as human symbols even where the study used another organism, and not in the table's order.

Column: 12885_2017_3945_MOESM1_ESM.xlsx-S1_Expression_correlation_norm-Unnamed_0
Caption: Additional file **1**  (XLSX 101 kb)
Genes (16): DAZL, DDX4, HENMT1, MAEL, MOV10L1, MYBL1, PIWIL1, PIWIL2, PLD6, RNF17, TDRD1, TDRD12, TDRD5, TDRD6, TDRD9, TDRKH

Column: 12885_2017_3945_MOESM1_ESM.xlsx-S2_Expression_correlation_GCNIS-Unnamed_0
Caption: Additional file **1**  (XLSX 101 kb)
Genes (17): DAZL, DDX4, HENMT1, MAEL, MOV10L1, MYBL1, NANOG, PIWIL1, PIWIL2, PIWIL4, PLD6, RNF17, TDRD1, TDRD12, TDRD5, TDRD6, TDRD9

Column: 12885_2017_3945_MOESM1_ESM.xlsx-S8_qPCR_primers-Gene
Caption: Additional file **1**  (XLSX 101 kb)
Genes (16): DAZL, DDX4, HENMT1, MAEL, MYBL1, NANOG, PIWIL1, PIWIL4, PLD6, RNF17, TDRD1, TDRD12, TDRD5, TDRD6, TDRD9, TDRKH
